Paper: PMC11066001
Source: Rummagene, which extracts columns of genes from supplementary tables. Genes are given as human symbols even where the study used another organism, and not in the table's order.

Column: 42003_2024_6226_MOESM3_ESM.xlsx-Fig_3e-Unnamed_0; 42003_2024_6226_MOESM4_ESM.pdf-8-Unnamed_0
Genes (7): CCNB2 CCNB3 CCND1 CDK1 CDKN1A CDKN2B PCNA

Column: 42003_2024_6226_MOESM3_ESM.xlsx-Fig_3f-Unnamed_0; 42003_2024_6226_MOESM3_ESM.xlsx-Fig_4g-Unnamed_0; 42003_2024_6226_MOESM4_ESM.pdf-9-Unnamed_0; 42003_2024_6226_MOESM4_ESM.pdf-24-Unnamed_0
Genes (6): CCNB2 CCNB3 CCND1 CDK1 CDKN1A PCNA

Column: 42003_2024_6226_MOESM3_ESM.xlsx-Fig_4f-Unnamed_0; 42003_2024_6226_MOESM4_ESM.pdf-23-Unnamed_0
Genes (6): CCNB1 CCNB2 CCND1 CDK1 CDKN1A PCNA
